Paper: PMC4372216 (part 1 of 2)
Gene lists read by software from the paper's tables and supplementary files (Rummagene). Names were converted to human gene symbols, whatever the organism studied; row order is not kept.

Column: pone.0116095.s008.xlsx-survival_analysis-Gene_symbol
Caption: time. We identified six significant oncogenic risk factors and 11 significant tumor suppressor factors (**S8 Table**)  The candidate genes by survival analysis with the corresponding p-value by log-rank test.(XLSX)  Click here for additional data file
Genes (11): AKR7A3 CIROZ EIF4G3 EPHA2 KLHDC7A NBL1 NPPA PDPN RNF207 SDHB UBE4B

Column: pone.0116095.s002.xlsx-Seed_gene-seed_genes
Caption: We acquired 973 seed genes (**S2 Table**)  The list of seed genes.The genes in COSMIC and Phenopedia Database were acquired by using “ovarian cancer” as a search keyword, the genes in the other databases (GAD, OMIM) were obtained through mapping the relationships between genes and diseases.(XLSX)  Click here for additional data file
Genes (901): ABCA1 ABCB1 ABCC1 ABCC2 ABCG2 ABL1 ABO ABRAXAS1 ACACA ACOT13 ACVR1 ACVR2A ADA ADAM8 ADH1A ADH4 ADIRF AGER AHR AIFM2 AKR1C3 AKT1 AKT2 AKTIP ALDH1A1 ALDH3A1 ALKBH3 ALOX12B ALOX15B ALOX5 ALOXE3 AMACR AMH AMHR2 AMOT AMOTL1 ANGPT1 ANGPT2 ANKLE1 ANKRD1 APAF1 APC APEX1 APEX2 APTX AR AREG ARHGAP27 ARHGEF2 ARID1A ARL11 ATF1 ATIC ATM ATP1B2 ATR AURKA AXIN2 BABAM1 BABAM2 BACH1 BAP1 BARD1 BCCIP BCL2 BCL2L1 BHMT BIRC5 BLM BMP1 BMP4 BNC2 BPIFC BPNT1 BRAF BRCA1 BRCA2 BRCC3 BRIP1 BST2 BTN3A3 BTRC BUB1 BUB1B C3 CALCA CASP10 CASP5 CASP8 CASR CAV1 CC2D1A CCL11 CCL13 CCL7 CCN1 CCN2 CCN4 CCNA1 CCNA2 CCNB1 CCNB2 CCND1 CCND2 CCND3 CCNE1 CCNE2 CCNG1 CCNG2 CCNH CD14 CD24 CD44 CD70 CD80 CDC20 CDC25A CDC25B CDC7 CDH1 CDH12 CDH13 CDH5 CDK12 CDK13 CDK16 CDK2 CDK4 CDK6 CDK7 CDKN1A CDKN1B CDKN1C CDKN2A CDKN2B CDKN2C CDKN2D CDO1 CDX2 CETN2 CFL1 CFLAR CHD5 CHEK1 CHEK2 CHL1 CHMP4C CIT CLK2 CLPTM1L CNMD COL18A1 COMT CPB2 CRLF3 CSF1 CSF2 CSF3 CSF3R CSMD1 CSNK2A1 CTNNB1 CTSD CTSK CUL1 CXCL1 CXCL10 CXCL14 CXCL3 CXCL6 CXCL8 CXCL9 CXCR2 CXCR6 CYC1 CYP17A1 CYP19A1 CYP1A1 CYP1A2 CYP1B1 CYP27B1 CYP2A6 CYP2B6 CYP2C19 CYP2C8 CYP2C9 CYP2E1 CYP39A1 CYP3A4 CYP3A5 CYP3A7 CYSLTR1 DAB2 DCLRE1A DCLRE1B DCLRE1C DCN DCTN5 DDB1 DDB2 DDR2 DDX20 DENND1A DHFR DICER1 DKK1 DLGAP3 DMC1 DNAH14 DNMT1 DNMT3A DNMT3B DNMT3L DOCK4 DPP4 DPYD DRD2 DROSHA DSC3 DUSP5 DUT E2F1 E2F2 E2F3 E2F4 E2F5 E2F6 ECHDC1 EFEMP1 EFNA1 EFNB1 EFNB2 EGF EGFR EGR1 EGR2 EIF2AK2 EIF4EBP2 ELMO1 EME1 EME2 ENPP2 EP300 EPCAM EPHA3 EPHX1 EPM2AIP1 ERBB2 ERBB3 ERCC1 ERCC2 ERCC3 ERCC4 ERCC5 ERCC6 ERCC8 ESR1 ESR2 ESRRA EXO1 EZR F13A1 F2 F5 FAAP24 FANCA FANCB FANCC FANCD2 FANCE FANCF FANCG FANCI FANCL FANCM FAS FASLG FBN3 FBXW7 FCN2 FCN3 FEN1 FGF1 FGF18 FGF2 FGF23 FGF3 FGF5 FGF7 FGF8 FGFR1 FGFR2 FGFR3 FGFR4 FIBP FILIP1L FKBP2 FLT1 FLT3LG FMR1 FN1 FOS FOXL1 FOXL2 FSHB FSHR FST FSTL1 FUCA1 FYN GABARAPL1 GADD45A GADD45B GADD45G GALNT1 GALT GAS1 GATA6 GEMIN4 GHR GJB1 GJB2 GLDC GNRH1 GNRH2 GNRHR GPX1 GPX2 GPX3 GPX4 GRB10 GSTA1 GSTA2 GSTM1 GSTM2 GSTM3 GSTO1 GSTO2 GSTP1 GSTT1 GSTZ1 GTF2H1 GTF2H3 GTF2H4 GTF2H5 H1-0 H2AX HASPIN HBEGF HDAC1 HDAC2 HELLS HELQ HEXIM1 HFE HGF HIF1A HLA-A HLA-B HLA-C HLA-DQA1 HLA-DQB1 HLA-DRB1 HNF1B HNRNPDL HOXA10 HOXA11 HOXA6 HOXA7 HOXA9 HOXB2 HOXD1 HPX HRAS HSD17B1 HSD17B12 HSD17B4 HSD17B7 HSD3B2 HSPE1 HSPG2 HTRA1 HUS1 ICAM1 ID2 ID4 IFI16 IFI35 IFI6 IFIT1 IFITM1 IFITM2 IGF1 IGF1R IGF2 IGF2R IGFBP1 IGFBP2 IGFBP3 IGFBP4 IGFBP5 IGFBP6 IL10 IL12B IL18 IL1A IL1B IL1R1 IL1RN IL23R IL4R IL6 IL6ST INHA INHBA INHBB INHBC INS INS-IGF2 INSR IRF7 IRS1 IRS2 ISG15 ITGA4 ITGA6 ITGAV ITGB1 ITGB2 ITGB3 JAZF1 JUN JUND KAT2B KDM4C KDR KEAP1 KL KLF10 KLK10 KLK15 KLK3 KMT5A KPNA2 KRAS L1CAM LAMC1 LAPTM4B LATS1 LATS2 LCN2 LEP LHCGR LIG1 LIG3 LIG4 LIN28A LIN28B LOX LRATD2 LRP1 LRRC32 LRRK1 LSM2 LSP1 LTB4R LTBP1 LTF LUM MAD1L1 MAD2L2 MAGED2 MAL MAP2K4 MAP3K1 MAPK1 MAPKAPK2 MAPT MARK1 MARK2 MAST1 MAST2 MASTL MBD4 MBL2 MCM2 MCM4 MCM6 MDM2 MDM4 MEST METTL2A MFAP4 MGMT MIMS2 MKI67 MLF2 MLH1 MLH3 MLLT10 MMP1 MMP12 MMP13 MMP14 MMP2 MMP26 MMP3 MMP7 MMP9 MMS19 MNAT1 MPG MPI MPO MRE11 MRPL23 MS4A1 MSH2 MSH3 MSH4 MSH5 MSH6 MSL1 MT-ATP6 MT-ATP8 MT-CO1 MT-CO2 MT-CO3 MT-ND2 MT-ND4 MTDH MTHFD1 MTHFR MTHFS MTR MTRR MUC1 MUC16 MUS81 MUTYH MX1 MYC NAT1 NAT2 NBN NCOA1 NCOA3 NCOR1 NEIL1 NEIL2 NEIL3 NEK2 NEK3 NEK4 NEK6 NEK7 NEK8 NEK9 NF1 NFE2L2 NFKB1 NFKB2 NFKBIA NFKBIB NHEJ1 NKX3-1 NLK NME1 NMI NOD2 NOS2 NOS3 NOTCH3 NQO1 NQO2 NRAS NRG3 NRIP1 NRP2 NT5E NTHL1 NUDT1 OAS1 OAS3 OGG1 OGT OPCML OSGIN2 OSMR P4HA2 PALB2 PANX1 PARP1 PARP2 PARP3 PARP4 PBK PCNA PDGFB PDGFRB PDK1 PDK2 PDPN PER1 PERP PF4 PGR PHB1 PHLPP2 PIK3C2A PIK3CA PIK3R1 PIK3R2 PKMYT1 PKN2 PLAT PLAU PLAUR PLCG2 PLD3 PLEKHM1 PLG PLK1 PLK2 PLK3 PLK4 PLOD1 PLOD2 PMS1 PMS2 PNKP PODXL POLB POLD1 POLE POLG POLH POLI POLK POLL POLM POLN POLQ POLR1G POLR2K PON1 POU5F1B PPARA PPARD PPARG PPM1D PPP1R3A PPP2R1A PPP2R1B PPP2R5C PRDM2 PRDX2 PRF1 PRG2 PRKACB PRKCB PRKDC PRKG2 PRKN PRKRA PRL PRPF31 PSMC3IP PTCH1 PTEN PTGDR PTGER1 PTGER3 PTGES PTGES2 PTGIS PTGS1 PTGS2 PTHLH PTP4A1 PTPN1 PTPRS PTTG1 RAD1 RAD17 RAD18 RAD23A RAD23B RAD50 RAD51 RAD51B RAD51C RAD51D RAD52 RAD54B RAD54L RAD9A RAF1 RB1 RBBP8 RBL1 RBL2 RDM1 RECQL RECQL4 RECQL5 RET REV1 REV3L RGCC RGS1 RGS2 RHO RNF146 RNF43 ROCK1 ROCK2 RPA1 RPA2 RPA3 RPA4 RRM2B RSAD2 RSL24D1 RTBDN RUVBL1 RYK S100A7 SAMD14 SAT1 SCYL3 SELENBP1 SELENOP SEMA3F SERPINB2 SERPINB7 SERPINC1 SERPINE1 SERPINF1 SERPING1 SF3A3 SH2D2A SHBG SHC1 SHMT1 SHMT2 SIK3 SKAP1 SKP2 SLC20A1 SLC22A3 SLC23A1 SLC23A2 SLC46A1 SLC49A3 SLC6A3 SLX4 SMAD3 SMAD6 SMUG1 SNAI1 SOD1 SOD2 SOD3 SORD SORT1 SOX9 SPARC SPO11 SPP1 SPRY1 SRA1 SRD5A1 SRD5A2 ST3GAL5 STAG3 STAT1 STAT3 STEAP1 STIP1 STK11 STK4 STMN1 STN1 SULF1 SULT1A1 SULT1A2 SYNE1 TACC3 TACSTD2 TBXA2R TBXAS1 TCEAL1 TCEAL7 TCF7L2 TCN2 TDG TDP1 TEK TEP1 TERT TEX14 TFDP1 TFDP2 TFRC TGFA TGFB1 TGFB2 TGFB3 TGFBR1 TGFBR2 THADA THAP12 THBS1 THBS2 THBS4 TIMP1 TIMP2 TIMP3 TIPARP TLCD1 TLK2 TLR4 TLR6 TNF TNFAIP2 TNFAIP3 TNFAIP6 TNFRSF10A TNFRSF12A TNFRSF18 TNFRSF1B TNFRSF4 TNFSF10 TNFSF9 TOMM34 TOMM40 TOPBP1 TOX3 TP53 TP53I3 TP63 TP73 TPD52L3 TRDMT1 TREX1 TREX2 TRIB3 TRIM21 TRRAP TTK TWIST1 TXNRD1 TYK2 TYMP TYMS TYROBP UBE2A UBE2B UBE2N UBE2V1 UGT1A1 UGT1A6 UGT1A9 UGT2A3 UHRF2 UIMC1 UNG USP1 VCAM1 VDR VEGFA VEGFC VEGFD VHL VNN2 WARS1 WARS2 WEE1 WNT10B WNT2 WNT5A WRAP53 WRN WWOX XAB2 XPA XPC XPO5 XRCC1 XRCC2 XRCC3 XRCC4 XRCC5 XRCC6 ZFP36L1 ZMIZ1 ZNF200 ZNF350 ZNF354A ZNF365

Column: pone.0116095.s003.xlsx-Diff_CN-Unnamed_4
Caption: a single level represented a copy number abnormality, differential expression or differential methylation, respectively (**S3 Table**)  The differential alteration of genes on a single level.Sheet 1: The list of genes with copy-number alteration; sheet 2: The list of differential expression genes; sheet 3: The list of differentially methylated genes.(XLSX)  Click here for additional data file
Genes (9): ALG8 GAB2 INTS4 KCTD14 KCTD21 NDUFC2 NDUFC2-KCTD14 THRSP USP35

Column: pone.0116095.s003.xlsx-Diff_CN-Unnamed_7
Genes (11): CYC1 EXOSC4 GPAA1 GRINA MAF1 OPLAH PARP10 PLEC SHARPIN SPATC1 WDR97

Column: pone.0116095.s003.xlsx-Diff_CN-Unnamed_8
Genes (8): GMFG IFNL1 LRFN1 MED29 PAF1 PLEKHG2 SAMD4B ZFP36

Column: pone.0116095.s003.xlsx-Diff_CN-Unnamed_12
Genes (21): ADAMTS17 ALDH1A3 ASB7 CERS3 CHSY1 IGF1R LINS1 LRRC28 LRRK1 LYSMD4 MEF2A OR4F15 OR4F6 PCSK6 PGPEP1L SELENOS SNRPA1 SYNM TARS3 TM2D3 TTC23

Column: pone.0116095.s003.xlsx-Diff_CN-Unnamed_13
Genes (77): ABCB8 ABCF2 ACTR3B ACTR3C AGAP3 ASB10 ASIC3 ATG9B ATP6V0E2 C7orf33 CDK5 CHPF2 CNPY1 CNTNAP2 CRYGN CUL1 DNAJB6 DPP6 DYNC2I1 EN2 ESYT2 EZH2 FASTK GALNT11 GALNTL5 GBX1 GIMAP1 GIMAP1-GIMAP5 GIMAP2 GIMAP4 GIMAP5 GIMAP6 GIMAP7 GIMAP8 HTR5A INSIG1 KCNH2 KMT2C KRABD3 LMBR1 LOC728743 LRRC61 MNX1 NCAPG2 NOM1 NOS3 NUB1 PAXIP1 PDIA4 PRKAG2 PTPRN2 RARRES2 RBM33 REPIN1 RHEB RNF32 SHH SLC4A2 SMARCD3 TMEM176A TMEM176B TMUB1 UBE3C VIPR2 WDR86 XRCC2 ZNF212 ZNF282 ZNF398 ZNF425 ZNF467 ZNF746 ZNF775 ZNF777 ZNF783 ZNF786 ZNF862

Column: pone.0116095.s003.xlsx-Diff_CN-Unnamed_14
Genes (10): ARHGEF40 METTL17 NDRG2 RNASE13 RNASE7 RNASE8 SLC39A2 TMEM253 TPPP2 ZNF219

Column: pone.0116095.s003.xlsx-Diff_CN-Unnamed_15
Genes (5): DNAI7 ETFRF1 IRAG2 KRAS LMNTD1

Column: pone.0116095.s003.xlsx-Diff_CN-Unnamed_17
Genes (29): ABHD16B ARFRP1 C20orf204 DNAJC5 FNDC11 GMEB2 HELZ2 LIME1 LKAAEAR1 MYT1 NPBWR2 OPRL1 PCMTD2 PRPF6 PTK6 RGS19 RTEL1 SAMD10 SLC2A4RG SOX18 SRMS STMN3 TCEA2 TNFRSF6B TPD52L2 UCKL1 ZBTB46 ZGPAT ZNF512B

Column: pone.0116095.s003.xlsx-Diff_CN-Unnamed_18
Genes (19): AHRR BRD9 CCDC127 CEP72 CLPTM1L EXOC3 LRRC14B NKD2 PDCD6 PLEKHG4B SDHA SLC12A7 SLC6A18 SLC6A19 SLC9A3 TERT TPPP TRIP13 ZDHHC11

Column: pone.0116095.s003.xlsx-Diff_CN-Unnamed_19
Genes (26): ADIPOR2 B4GALNT3 CACNA1C CACNA2D4 CCDC77 DCP1B ERC1 FBXL14 FKBP4 FOXM1 IQSEC3 ITFG2 KDM5A LRTM2 NINJ2 NRIP2 PRMT8 RAD52 RHNO1 SLC6A12 SLC6A13 TEAD4 TSPAN9 TULP3 WNK1 WNT5B

Column: pone.0116095.s003.xlsx-Diff_CN-Unnamed_22
Genes (25): ATG3 ATP6V1A BOC BTLA CCDC191 CCDC80 CD200 CD200R1 CD200R1L CFAP44 DRD3 GRAMD1C GTPBP8 NAA50 QTRT2 RMP64 SIDT1 SLC35A5 SLC9C1 SPICE1 TIGIT USF3 ZBTB20 ZDHHC23 ZNF80

Column: pone.0116095.s003.xlsx-Diff_CN-Unnamed_28
Genes (72): ACTG1 ALYREF ANAPC11 ARHGDIA ARL16 ASPSCR1 BAHCC1 BAIAP2 CARD14 CBX2 CBX4 CBX8 CCDC137 CCDC40 CCDC57 CD7 CHMP6 CSNK1D CYBC1 DCXR DUS1L EIF4A3 ENDOV ENPP7 FAAP100 FASN FOXK2 FSCN2 GAA GCGR GPS1 HEXD HGS LMTK1 LRRC45 MAFG MCRIP1 MRPL12 MYADML2 NARF NDUFAF8 NOTUM NPB NPLOC4 NPTX1 OGFOD3 OXLD1 P4HB PCYT2 PDE6G PPP1R27 PVALEF PYCR1 RAB40B RAC3 RBFOX3 RFNG RNF213 RPTOR SECTM1 SGSH SIRT7 SLC16A3 SLC25A10 SLC26A11 SLC38A10 TBC1D16 TEPSIN TEX19 TSPAN10 UTS2R WDR45B

Column: pone.0116095.s003.xlsx-Diff_CN-Unnamed_29
Genes (12): AHNAK2 AKT1 BRF1 BTBD6 CDCA4 CEP170B CLBA1 GPR132 JAG2 NUDT14 PLD4 ZBTB42

Column: pone.0116095.s003.xlsx-Diff_CN-Unnamed_38
Genes (11): CCDC167 CMTR1 FGD2 MDGA1 MTCH1 PI16 PIM1 RNF8 TBC1D22B TMEM217 ZFAND3

Column: pone.0116095.s003.xlsx-Diff_CN-Unnamed_41
Genes (5): ANK1 AP3M2 IKBKB KAT6A PLAT

Column: pone.0116095.s003.xlsx-Diff_CN-Unnamed_45
Genes (70): ADTRP BLOC1S5 BMP6 BPHL C6orf52 CAGE1 CD83 CDYL DSP DUSP22 ECI2 EDN1 EEF1E1 ELOVL2 ERVFRD-1 EXOC2 F13A1 FAM217A FAM50B FARS2 FOXC1 FOXF2 FOXQ1 GCM2 GCNT2 GFOD1 GMDS HIVEP1 HUS1B IRF4 LY86 LYRM4 MAK MCUR1 MYLK4 NEDD9 NOL7 NQO2 NRN1 PAK1IP1 PHACTR1 PPP1R3G PRP4K PSMG4 PXDC1 RANBP9 RIOK1 RIPK1 RNF182 RPP40 RREB1 SERPINB1 SERPINB6 SERPINB9 SIRT5 SLC22A23 SLC35B3 SMIM13 SNRNP48 SSR1 SYCP2L TBC1D7 TFAP2A TMEM14B TMEM14C TMEM170B TUBB2A TUBB2B TXNDC5 WRNIP1

Column: pone.0116095.s003.xlsx-Diff_CN-Unnamed_47
Genes (9): BEST3 CCT2 CNOT2 FRS2 KCNMB4 LRRC10 LYZ RAB3IP YEATS4

Column: pone.0116095.s003.xlsx-Diff_CN-Unnamed_50
Genes (90): ADAMTS2 ARL10 B4GALT7 BTNL3 BTNL8 BTNL9 CANX CBY3 CDHR2 CLK4 CLTB CNOT6 COL23A1 CPLX2 DBN1 DDX41 DOK3 DRD1 EIF4E1B F12 FAF2 FAM153A FAM193B FGFR4 FLT4 GFPT2 GMCL2 GPRIN1 GRK6 GRM6 HIGD2A HK3 HNRNPAB HNRNPH1 HRH2 KIAA1191 LMAN2 LTC4S MAML1 MAPK9 MGAT1 MGAT4B MRNIP MXD3 N4BP3 NHP2 NOP16 NSD1 OR2V2 OR2Y1 OR4F16 OR4F29 OR4F3 PDLIM7 PFN3 PHYKPL PRELID1 PROP1 PRR7 RAB24 RACK1 RASGEF1C RGS14 RMND5B RNF130 RNF44 RUFY1 SCGB3A1 SFXN1 SIMC1 SLC34A1 SNCB SQSTM1 TBC1D9B THOC3 TMED9 TRIM41 TRIM52 TRIM7 TSPAN17 UIMC1 UNC5A ZFP2 ZFP62 ZNF346 ZNF354A ZNF354B ZNF354C ZNF454 ZNF879

Column: pone.0116095.s003.xlsx-Diff_CN-Unnamed_51
Genes (26): ADHFE1 ARFGEF1 C8orf34 C8orf44-SGK3 COPS5 CPA6 CRH CSPP1 DNAJC5B LACTB2 MCMDC2 MYBL1 NCOA2 PPP1R42 PRDM14 PREX2 RRS1 SGK3 SLCO5A1 SULF1 TCF24 TRAM1 TRIM55 VCPIP1 VXN XKR9

Column: pone.0116095.s003.xlsx-Diff_CN-Unnamed_52
Genes (10): ANKRD46 FBXO43 PABPC1 POLR2K RGS22 RNF19A SNX31 SPAG1 YWHAZ ZNF706

Column: pone.0116095.s003.xlsx-Diff_CN-Unnamed_53
Genes (20): ACP1 ADI1 ALKAL2 ALLC CMPK2 COLEC11 EIPR1 FAM110C MYT1L PXDN RNASEH1 RNF144A RPS7 RSAD2 SH3YL1 SNTG2 SOX11 TMEM18 TPO TRAPPC12

Column: pone.0116095.s003.xlsx-Diff_CN-Unnamed_54
Genes (5): ERBB3 ESYT1 PA2G4 RPL41 ZC3H10

Column: pone.0116095.s003.xlsx-Diff_CN-Unnamed_58
Genes (35): ACR ADM2 ALG12 ARSA BRD1 CHKB CIMAP1B CPT1B CRELD2 DENND6B HDAC10 IL17REL KLHDC7B LMF2 MAPK11 MAPK12 MAPK8IP2 MIOX MLC1 MOV10L1 NCAPH2 PANX2 PIM3 PLXNB2 PPP6R2 RABL2B SBF1 SCO2 SELENOO SHANK3 SYCE3 TRABD TUBGCP6 TYMP ZBED4

Column: pone.0116095.s003.xlsx-Diff_CN-Unnamed_60
Genes (28): ANO9 B4GALNT4 BET1L CDHR5 CIMAP1A DEAF1 DRD4 HRAS IFITM1 IFITM2 IFITM3 IFITM5 IRF7 LMNTD2 LRRC56 NLRP6 PGGHG PHRF1 PKP3 PSMD13 PTDSS2 RASSF7 RIC8A RNH1 SCGB1C1 SCT SIGIRR SIRT3

Column: pone.0116095.s003.xlsx-Diff_CN-Unnamed_62
Genes (62): ACAT2 AFDN AGPAT4 ARID1B C6orf118 C6orf120 CCR6 CEP43 DACT2 DLL1 DYNLT1 DYNLT2 ERMARD EZR FAM120B FNDC1 FRMD1 GPR31 GTF2H5 IGF2R KIF25 LPA MAP3K4 MAS1 MPC1 MRPL18 PACRG PDCD2 PDE10A PHF10 PLG PNLDC1 PRKN PRR18 PSMB1 QKI RNASET2 RPS6KA2 RSPH3 SERAC1 SFT2D1 SLC22A1 SLC22A2 SLC22A3 SMOC2 SNX9 SOD2 SYNJ2 SYTL3 TAGAP TBP TBXT TCP1 THBS2 TMEM181 TMEM242 TTLL2 TULP4 UNC93A WDR27 WTAP ZDHHC14

Column: pone.0116095.s003.xlsx-Diff_CN-Unnamed_63
Genes (57): ACTB ADAP1 AIMP2 AMZ1 AP5Z1 BRAT1 CARD11 CCZ1 CHLSN CHST12 COX19 CYP2W1 CYTH3 DNAAF5 EIF2AK1 EIF3B ELFN1 FAM20C FBXL18 FOXK1 FSCN1 GET4 GNA12 GPER1 GPR146 INTS1 IQCE LFNG MAD1L1 MAFK MICALL2 MMD2 MRM2 NUDT1 OCM PAPOLB PDGFA PMS2 PRKAR1B PSMG3 RADIL RBAK RBAK-RBAKDN RNF216 RSPH10B RSPH10B2 SDK1 SLC29A4 SNX8 SUN1 TMEM184A TNRC18 TTYH3 UNCX USP42 WIPI2 ZFAND2A

Column: pone.0116095.s003.xlsx-Diff_CN-Unnamed_64
Genes (5): ERICH1 FBXO25 OR4F21 TDRP ZNF596

Column: pone.0116095.s003.xlsx-Diff_CN-Unnamed_65
Genes (28): ADNP2 ATP9B C18orf63 CBLN2 CNDP1 CNDP2 CTDP1 CYB5A DIPK1C FBXO15 GALR1 HSBP1L1 KCNG2 MBP NETO1 NFATC1 PARD6G PTGR3 RBFA SALL3 SLC66A2 SMIM21 TIMM21 TSHZ1 TXNL4A ZNF236 ZNF407 ZNF516

Column: pone.0116095.s003.xlsx-Diff_CN-Unnamed_68
Genes (49): ANKRA2 ANKRD31 ARHGEF28 BDP1 BTF3 CARTPT CCDC125 CCNB1 CDK7 CENPH CERT1 ENC1 F2RL2 FAM169A FCHO2 FOXD1 GCNT4 GFM2 GTF2H2 GTF2H2C GTF2H2C_2 HEXB HMGCR IQGAP2 KGD4 MAP1B MARVELD2 MCCC2 MRPS27 NAIP NSA2 OCLN PIK3R1 POC5 POLK PTCD2 RAD17 SERF1A SERF1B SLC30A5 SMN1 SMN2 SV2C TAF9 TMEM171 TMEM174 TNPO1 UTP15 ZNF366

Column: pone.0116095.s003.xlsx-Diff_CN-Unnamed_69
Genes (34): AGXT ANKMY1 ANO7 AQP12A AQP12B ATG4B BOK CAPN10 COPS9 D2HGDH DTYMK DUSP28 FARP2 GAL3ST2 GPC1 GPR35 HDLBP ING5 KIF1A MAB21L4 MTERF4 NDUFA10 NEU4 OR6B2 OR6B3 OTOS PASK PDCD1 PPP1R7 PRR21 RNPEPL1 SNED1 STK25 THAP4

Column: pone.0116095.s003.xlsx-Diff_CN-Unnamed_72
Genes (51): ACOT12 ADGRV1 AGGF1 ANKRD34B AP3B1 ARSB ATG10 BHMT BHMT2 CCNH CETN3 CKMT2 CMYA5 COX7C CRHBP DHFR DMGDH EDIL3 F2RL1 FAM151B HAPLN1 HOMER1 JMY LHFPL2 LYSMD3 MBLAC2 MEF2C MSH3 MTX3 OTP PDE8B POLR3G RASA1 RASGRF2 RPS23 S100Z SCAMP1 SERINC5 SPZ1 SSBP2 TBCA TENT2 THBS4 TMEM161B TMEM167A VCAN WDR41 XRCC4 ZBED3 ZCCHC9 ZFYVE16

Column: pone.0116095.s003.xlsx-Diff_CN-Unnamed_74
Genes (28): A1BG C19orf18 CHMP2A MZF1 RPS5 SLC27A5 TRIM28 UBE2M ZBTB45 ZNF132 ZNF135 ZNF256 ZNF274 ZNF324 ZNF324B ZNF329 ZNF417 ZNF418 ZNF446 ZNF497 ZNF544 ZNF584 ZNF606 ZNF8 ZNF837 ZSCAN1 ZSCAN18 ZSCAN22

Column: pone.0116095.s003.xlsx-Diff_CN-Unnamed_75
Genes (87): ACAP3 ACOT7 ACTRT2 AGRN AJAP1 ANKRD65 ARHGEF16 ATAD3A ATAD3B ATAD3C AURKAIP1 B3GALT6 C1QTNF12 C1orf159 C1orf174 CALML6 CCDC27 CCNL2 CDK11A CDK11B CEP104 CFAP74 CHD5 CPTP DFFB DVL1 FAAP20 FNDC10 GABRD GNB1 GPR153 HES3 HES4 HES5 ICMT INTS11 ISG15 KCNAB2 KLHL17 LRRC47 MEGF6 MIB2 MMEL1 MMP23B MORN1 MRPL20 MXRA8 NADK NOC2L NPHP4 OR4F16 OR4F29 OR4F3 OR4F5 PANK4 PERM1 PEX10 PLCH2 PLEKHN1 PRDM16 PRKCZ PRXL2B PUSL1 RER1 RNF207 RNF223 RPL22 SAMD11 SCNN1D SDF4 SKI SLC35E2B SSU72 TAS1R3 TMEM240 TMEM278 TMEM52 TNFRSF14 TNFRSF18 TNFRSF4 TP73 TPRG1L TTC34 TTLL10 UBE2J2 VWA1 WRAP73

Column: pone.0116095.s003.xlsx-Diff_CN-Unnamed_76
Genes (22): ANKLE2 CHFR DDX51 EP400 FBRSL1 GALNT9 GOLGA3 MMP17 NOC4L P2RX2 PGAM5 POLE PUS1 PXMP2 SFSWAP ULK1 ZNF10 ZNF140 ZNF26 ZNF268 ZNF605 ZNF84

Column: pone.0116095.s003.xlsx-Diff_CN-Unnamed_79
Genes (135): ABCA2 ABL1 ABO ADAMTS13 ADAMTSL2 AGPAT2 AIF1L AJM1 AK8 ANAPC2 ASS1 BARHL1 BRD3 BRD3OS C8G C9orf78 CACFD1 CAMSAP1 CARD9 CCDC183 CEL CFAP77 CIMIP2A CLIC3 COL5A1 CYSRT1 DBH DDX31 DIPK1B DNLZ DPP7 EDF1 EGFL7 ENTPD2 ENTR1 EXOSC2 FAM163B FAM78A FBXW5 FCN1 FCN2 FIBCD1 FNBP1 FUBP3 FUT7 GBGT1 GFI1B GLT6D1 GPR107 GPSM1 GRIN1 GTF3C4 GTF3C5 INPP5E KCNT1 LAMC3 LCN1 LCN10 LCN12 LCN15 LCN6 LCN8 LCN9 LCNL1 LHX3 LRRC26 MAMDC4 MAN1B1 MED22 MED27 MRPS2 MYMK NACC2 NCS1 NDOR1 NELFB NOTCH1 NPDC1 NTNG2 NUP214 OBP2A OBP2B OLFM1 PAEP PAXX PHPT1 PIERCE1 PLPP7 PMPCA POMT1 PPP1R26 PRDM12 PRRC2B PTGDS QRFP QSOX2 RABL6 RALGDS RAPGEF1 REXO4 RNF208 RNF224 RPL7A RXRA SAPCD2 SARDH SEC16A SETX SLC2A6 SLC34A3 SNAPC4 SOHLH1 SPACA9 SSNA1 STKLD1 STPG3 SURF1 SURF2 SURF4 SURF6 TMEM141 TMEM203 TMEM250 TOR1A TPRN TRAF2 TSC1 TTF1 TUBB4B UAP1L1 UBAC1 UCK1 USP20 VAV2 WDR5

Column: pone.0116095.s003.xlsx-Diff_CN-Unnamed_83
Genes (89): ACTN1 ADAM20 ADAM21 AKAP5 ARG2 ATP6V1D C14orf39 CCDC175 CCDC177 CCDC196 CDC50B CHURC1 CHURC1-FNTB COX16 DAAM1 DCAF4 DCAF5 DHRS7 DPF3 EIF2S1 ERH ESR2 EXD2 FNTB FUT8 GALNT16 GARIN2 GPHB5 GPHN GPR135 GPX2 HIF1A HSPA2 JKAMP KCNH5 L3HYPDH MAP3K9 MAX MED6 MNAT1 MTHFD1 PALS1 PCNX1 PCNX4 PIGH PLEK2 PLEKHD1 PLEKHG3 PLEKHH1 PPM1A PPP1R36 PPP2R5E PRKCH RAB15 RAD51B RBM25 RDH11 RDH12 RGS6 RHOJ RTN1 SGPP1 SIPA1L1 SIX1 SIX4 SIX6 SLC10A1 SLC38A6 SLC39A9 SLC8A3 SMOC1 SNAPC1 SPTB SRSF5 SUSD6 SYNE2 SYNJ2BP SYNJ2BP-COX16 SYT16 TMEM229B TRMT5 TTC9 VTI1B WDR89 ZBTB1 ZBTB25 ZFP36L1 ZFYVE1 ZFYVE26
